Source: Rummagene, which extracts columns of genes from supplementary tables. Genes are given as human symbols even where the study used another organism, and not in the table's order.

Genes (18): ADSL, ATIC, CD274, CD276, CD40, CD70, CDC20, CDC25C, CDC45, CDC6, CDK1, GART, LGALS9, MKI67, PAICS, PFAS, PPAT, TNFRSF14
Column: 12672_2025_Article_2366.nxml-Table_1-Genes

Paper: PMC12008087
